Paper: PMC11421238
Gene lists read by software from the paper's tables and supplementary files (Rummagene). Names were converted to human gene symbols, whatever the organism studied; row order is not kept.

Column: main.nxml-Table_6-Most_Regulated_Genes
Genes (20): APAF1, BBC3, BCL2L11, CDKN1A, CDKN1B, CDKN2A, NEDD4L, NR3C1, PMAIP1, PSME3, PSMF1, SKIL, SMAD2, SMAD4, TFDP2, TGIF1, TGIF2, TP53, WWTR1, YWHAG

Column: mmc1.xlsx-miRTarBase_Validated_Genes-genesymbol
Genes (617): ABCF1, ABHD17B, ACAP3, ACBD5, ACBD7, ACIN1, ACSBG1, ACVR2A, ADK, AGAP9, AHCYL2, AK4, AKAP8, ALDOA, ALG10B, ALKBH5, AMD1, AMER3, ANAPC16, ANGPT4, ANKRD33B, ANKRD45, ANKRD50, AP1S3, AP3S2, APAF1, APOL6, APOLD1, APP, AQR, ARF6, ARGFX, ARHGAP11A, ARL10, ARPP19, ARSA, AS3MT, ATAD1, ATF7IP, ATM, ATP13A4, ATP6V0A2, ATP6V0D2, ATP8B2, ATP9A, ATPSCKMT, ATXN7L1, BBC3, BCAP31, BCL2L11, BCL6, BLOC1S5, BPNT1, BROX, BTK, C1orf174, C1orf210, C1orf216, C6orf141, C6orf89, CACNG8, CASP8, CASTOR2, CCDC120, CCDC174, CCDC6, CCL22, CCPG1, CCR9, CD209, CD274, CD300LG, CDC14B, CDC34, CDC5L, CDCA5, CDCP1, CDK19, CDKAL1, CDKN1A, CDKN1B, CDKN2A, CDKN3, CELF1, CENPM, CENPN, CENPO, CEP97, CERT1, CFLAR, CHAF1B, CHP1, CIZ1, CLCC1, CLEC17A, CLPB, CMTM6, CNN2, CNR2, COPS8, CPA4, CRCP, CREB1, CREBL2, CRIPT, CRK, CRKL, CRLF3, CSNK2A1, CTDSP2, CXCL12, CYP2C19, CYP8B1, DCAF7, DCPH1, DCTN5, DCUN1D3, DENR, DFFB, DGCR2, DHODH, DNA2, DNALI1, DNM2, DSTYK, DTD2, DTX3L, DYNC1LI2, E2F3, ECE1, EFCAB11, EFCAB14, EFEMP2, EGF, EGR1, EIF1AD, EIF2AK2, EIF3L, EIF4A3, EIF4G1, ELAVL3, ELP6, ENPP5, EPSTI1, ERBB4, ERGIC1, ERGIC2, ERLIN1, ETS1, EVC, EVI5, EXPH5, EZH1, FAM107A, FAT3, FBXO31, FBXO45, FBXW2, FBXW8, FCMR, FEM1A, FHL2, FLCN, FRAT2, FRK, FRRS1L, FUT2, FZD5, G3BP1, GATAD2A, GATAD2B, GCH1, GGCX, GGT5, GIGYF1, GJC1, GK, GK5, GLUL, GM2A, GNAI3, GNAS, GNG3, GNG4, GNL3L, GNS, GPALPP1, GPCPD1, GREM1, GRSF1, GSK3B, GSKIP, GSR, GTPBP10, GUF1, GXYLT2, HAUS3, HEXA, HIPK1, HJURP, HLF, HMGCS1, HNRNPA1, HOMEZ, HP1BP3, HRH1, HRH4, HSD3B7, HUS1, ICOSLG, IDE, IFNAR2, IFNGR2, IFNLR1, IGF1, IKZF3, INTS3, INTU, IP6K1, IPCEF1, IRAK4, IRGQ, JMY, KANSL3, KCTD15, KIF1C, KIF21A, KLF2, KLHDC3, KMT2D, KREMEN1, LAMC1, LARGE1, LHFPL2, LHPP, LIF, LIN7C, LIPG, LIX1L, LLGL1, LLPH, LMF2, LPP, LRIG2, LSS, LY6G5B, LYVE1, MAFK, MAK, MAPKAPK5, MARVELD2, MATN3, MATR3, MAVS, MCFD2, MCM10, MCM8, MCU, MCUR1, MEF2D, METTL16, MEX3A, MFN2, MGAT4C, MICA, MICAL2, MIDEAS, MISO1, MLF2, MMACHC, MPHOSPH8, MPLKIP, MPZL3, MR1, MRO, MRPL10, MRPL35, MRPS16, MRRF, MSANTD2, MSMO1, MSX2, MTA3, MTFMT, MTHFD2, MTMR10, MXRA7, MYADM, NBEA, NCAPG2, NCBP3, NCOA3, NCR3LG1, NDRG3, NEDD4L, NEK9, NFE2L1, NFIC, NKAP, NLRC3, NMUR1, NOLC1, NOS1, NPFFR1, NPR1, NPTX1, NPTXR, NR2C2, NR2F6, NR3C1, NR4A3, NR6A1, NRIP3, NRXN3, NSD2, NT5DC3, NUDT19, NUGGC, NUP43, OGFRL1, OLFML2A, OPRK1, ORAI2, ORAI3, PAPOLA, PATJ, PCDHA6, PCDHB11, PCDHB16, PDE11A, PDE4C, PDE4D, PDIK1L, PDP2, PDPN, PEA15, PGAM5, PGPEP1, PHACTR4, PHF8, PIGW, PIK3R3, PKNOX2, PLCD3, PLEKHM1, PMAIP1, PNISR, POGK, POLR3D, POPDC1, PPFIBP1, PPIP5K2, PPM1K, PPP1CB, PPP1R11, PPP1R15B, PPP1R3D, PPP2R2A, PPP2R2B, PRICKLE1, PRORP, PRRX1, PRXL2C, PSME3, PSMF1, PTCD2, PTCHD1, PTGR2, PTGS1, PTPN14, PTPRT, PURB, PYGO1, QTRT2, RAB19, RAB8A, RAP1A, RARB, RARG, RASA4, RBM12B, RBM28, RBM38, RBMS2, RD3, RDH13, REL, RFC2, RFT1, RHD, RHOBTB3, RHOF, RIF1, RLIM, RNASEH2B, RNF157, RNF4, RORA, RPL28, RPL3, RPL35A, RPS6KA5, RRM2, RSL1D1, RSRC1, S100A16, SAMD9L, SAR1A, SBK1, SDHAF2, SERAC1, SERTAD3, SETD4, SETD7, SETD9, SETDB1, SFMBT2, SFRP1, SFT2D3, SFXN2, SFXN3, SH3RF2, SHC3, SHMT1, SHOX, SIGLEC14, SINHCAF, SKIDA1, SKIL, SLC11A2, SLC16A4, SLC19A3, SLC24A4, SLC25A3, SLC25A33, SLC25A42, SLC27A1, SLC29A2, SLC2A5, SLC30A10, SLC30A6, SLC35F1, SLC36A2, SLC38A7, SLC39A1, SLC6A1, SLC6A8, SLC7A1, SLC7A5, SLC9A7, SLFN12L, SLX4IP, SMAD2, SMAD4, SMARCD1, SMC1A, SMOC1, SMYD1, SNRNP35, SNRPD1, SNX22, SNX27, SOAT1, SOD2, SON, SP3, SPAST, SPATS2L, SPPL2A, SPPL3, SPRED1, SRCIN1, SRRD, SRSF6, STAT2, STEAP2, STEEP1, STK17B, STK38, STK4, STUM, STX12, STX6, STX7, STYX, SUMF2, SUMO2, SUN2, SURF4, SYAP1, SYNJ2BP, SYT15, TAF8, TASOR, TAT, TBC1D13, TBC1D24, TBL2, TBP, TCEA2, TCF23, TEAD1, TEAD2, TERF1, TERF2, TES, TFDP2, TGFBR3, TGIF1, TGIF2, THRA, THUMPD1, TIPIN, TLNRD1, TMCO1, TMEM101, TMEM127, TMEM145, TMEM169, TMEM170A, TMEM33, TMEM59, TMEM69, TMEM86A, TMPRSS4, TMUB2, TNFSF14, TNPO3, TNRC6B, TOMM40, TOR1AIP2, TP53, TPM3, TRAPPC2, TRIM6, TRUB2, TSC22D2, TSC22D3, TSLIG1, TSPAN33, TTC22, TTC33, TTC39B, TTC39C, TXNL4B, UBTD2, UFL1, UGGT1, UGT8, UMPS, UNC13D, UQCRQ, USP12, USP48, UTP14C, UTP15, VAC14, VASH1, VBP1, VCF1, VENTX, VMA21, VPS26C, WAC, WDFY2, WSB1, WSB2, WWTR1, XIAP, YWHAG, ZC3H12C, ZC3H8, ZCCHC24, ZDHHC24, ZMYM1, ZMYND11, ZNF100, ZNF101, ZNF141, ZNF207, ZNF212, ZNF264, ZNF329, ZNF43, ZNF490, ZNF500, ZNF502, ZNF527, ZNF546, ZNF555, ZNF556, ZNF583, ZNF585A, ZNF587, ZNF589, ZNF618, ZNF620, ZNF629, ZNF639, ZNF641, ZNF652, ZNF665, ZNF674, ZNF681, ZNF699, ZNF738, ZNF764, ZNF766, ZNF770, ZNF783, ZNF790, ZNF805, ZNF829, ZNF891, ZNF99, ZSCAN22, ZSCAN29

Column: mmc1.xlsx-617_Validated_Target_Genes-OFFICIAL_GENE_SYMBOL
Genes (616): ABCF1, ABHD17B, ACAP3, ACBD5, ACBD7, ACIN1, ACSBG1, ACVR2A, ADK, AGAP9, AHCYL2, AK4, AKAP8, ALDOA, ALG10B, ALKBH5, AMD1, AMER3, ANAPC16, ANGPT4, ANKRD33B, ANKRD45, ANKRD50, AP1S3, AP3S2, APAF1, APOL6, APOLD1, APP, AQR, ARF6, ARGFX, ARHGAP11A, ARL10, ARPP19, ARSA, AS3MT, ATAD1, ATF7IP, ATM, ATP13A4, ATP6V0A2, ATP6V0D2, ATP8B2, ATP9A, ATPSCKMT, ATXN7L1, BBC3, BCAP31, BCL2L11, BCL6, BLOC1S5, BPNT1, BROX, BTK, C1orf174, C1orf210, C1orf216, C6orf141, C6orf89, CACNG8, CASP8, CASTOR2, CCDC120, CCDC174, CCDC6, CCL22, CCPG1, CCR9, CD209, CD274, CD300LG, CDC14B, CDC34, CDC5L, CDCA5, CDCP1, CDK19, CDKAL1, CDKN1A, CDKN1B, CDKN2A, CDKN3, CELF1, CENPM, CENPN, CENPO, CEP97, CERT1, CFLAR, CHAF1B, CHP1, CIZ1, CLCC1, CLEC17A, CLPB, CMTM6, CNN2, CNR2, COPS8, CPA4, CRCP, CREB1, CREBL2, CRIPT, CRK, CRKL, CRLF3, CSNK2A1, CTDSP2, CXCL12, CYP2C19, CYP8B1, DCAF7, DCPH1, DCTN5, DCUN1D3, DENR, DFFB, DGCR2, DHODH, DNA2, DNALI1, DNM2, DSTYK, DTD2, DTX3L, DYNC1LI2, E2F3, ECE1, EFCAB11, EFCAB14, EFEMP2, EGF, EGR1, EIF1AD, EIF2AK2, EIF3L, EIF4A3, EIF4G1, ELAVL3, ELP6, ENPP5, EPSTI1, ERBB4, ERGIC1, ERGIC2, ERLIN1, ETS1, EVC, EVI5, EXPH5, EZH1, FAM107A, FAT3, FBXO31, FBXO45, FBXW2, FBXW8, FCMR, FEM1A, FHL2, FLCN, FRAT2, FRK, FRRS1L, FUT2, FZD5, G3BP1, GATAD2A, GATAD2B, GCH1, GGCX, GGT5, GIGYF1, GJC1, GK, GK5, GLUL, GM2A, GNAI3, GNAS, GNG3, GNG4, GNL3L, GNS, GPALPP1, GPCPD1, GREM1, GRSF1, GSK3B, GSKIP, GSR, GTPBP10, GUF1, GXYLT2, HAUS3, HEXA, HIPK1, HJURP, HLF, HMGCS1, HNRNPA1, HOMEZ, HP1BP3, HRH1, HRH4, HSD3B7, HUS1, ICOSLG, IDE, IFNAR2, IFNGR2, IFNLR1, IGF1, IKZF3, INTS3, INTU, IP6K1, IPCEF1, IRAK4, IRGQ, JMY, KANSL3, KCTD15, KIF1C, KIF21A, KLF2, KLHDC3, KMT2D, KREMEN1, LAMC1, LARGE1, LHFPL2, LHPP, LIF, LIN7C, LIPG, LIX1L, LLGL1, LLPH, LMF2, LPP, LRIG2, LSS, LY6G5B, LYVE1, MAFK, MAK, MAPKAPK5, MARVELD2, MATN3, MATR3, MAVS, MCFD2, MCM10, MCM8, MCU, MCUR1, MEF2D, METTL16, MEX3A, MFN2, MGAT4C, MICA, MICAL2, MIDEAS, MISO1, MLF2, MMACHC, MPHOSPH8, MPLKIP, MPZL3, MR1, MRO, MRPL10, MRPL35, MRPS16, MRRF, MSANTD2, MSMO1, MSX2, MTA3, MTFMT, MTHFD2, MTMR10, MXRA7, MYADM, NBEA, NCAPG2, NCBP3, NCOA3, NCR3LG1, NDRG3, NEDD4L, NEK9, NFE2L1, NFIC, NKAP, NLRC3, NMUR1, NOLC1, NOS1, NPFFR1, NPR1, NPTX1, NPTXR, NR2C2, NR2F6, NR3C1, NR4A3, NR6A1, NRIP3, NRXN3, NSD2, NT5DC3, NUDT19, NUGGC, NUP43, OGFRL1, OLFML2A, OPRK1, ORAI2, ORAI3, PAPOLA, PATJ, PCDHA6, PCDHB11, PCDHB16, PDE11A, PDE4C, PDE4D, PDIK1L, PDP2, PDPN, PEA15, PGAM5, PGPEP1, PHACTR4, PHF8, PIGW, PIK3R3, PKNOX2, PLCD3, PLEKHM1, PMAIP1, PNISR, POGK, POLR3D, POPDC1, PPFIBP1, PPIP5K2, PPM1K, PPP1CB, PPP1R11, PPP1R15B, PPP1R3D, PPP2R2A, PPP2R2B, PRICKLE1, PRORP, PRRX1, PRXL2C, PSME3, PSMF1, PTCD2, PTCHD1, PTGR2, PTGS1, PTPN14, PTPRT, PURB, PYGO1, QTRT2, RAB19, RAB8A, RAP1A, RARB, RARG, RASA4, RBM12B, RBM28, RBM38, RBMS2, RD3, RDH13, REL, RFC2, RFT1, RHD, RHOBTB3, RHOF, RIF1, RLIM, RNASEH2B, RNF157, RNF4, RORA, RPL28, RPL3, RPL35A, RPS6KA5, RRM2, RSL1D1, RSRC1, S100A16, SAMD9L, SAR1A, SBK1, SDHAF2, SERAC1, SERTAD3, SETD4, SETD7, SETD9, SETDB1, SFMBT2, SFRP1, SFT2D3, SFXN2, SFXN3, SH3RF2, SHC3, SHMT1, SHOX, SIGLEC14, SINHCAF, SKIDA1, SKIL, SLC11A2, SLC16A4, SLC19A3, SLC24A4, SLC25A3, SLC25A33, SLC25A42, SLC27A1, SLC29A2, SLC2A5, SLC30A10, SLC30A6, SLC35F1, SLC36A2, SLC38A7, SLC39A1, SLC6A1, SLC6A8, SLC7A1, SLC7A5, SLC9A7, SLFN12L, SLX4IP, SMAD2, SMAD4, SMARCD1, SMC1A, SMOC1, SMYD1, SNRNP35, SNRPD1, SNX22, SNX27, SOAT1, SOD2, SON, SP3, SPAST, SPATS2L, SPPL2A, SPPL3, SPRED1, SRCIN1, SRRD, SRSF6, STAT2, STEAP2, STEEP1, STK17B, STK38, STK4, STUM, STX12, STX6, STX7, STYX, SUMF2, SUMO2, SUN2, SURF4, SYAP1, SYNJ2BP, SYT15, TAF8, TASOR, TAT, TBC1D13, TBC1D24, TBL2, TBP, TCEA2, TCF23, TEAD1, TEAD2, TERF1, TERF2, TES, TFDP2, TGFBR3, TGIF1, TGIF2, THRA, THUMPD1, TIPIN, TLNRD1, TMCO1, TMEM101, TMEM127, TMEM145, TMEM169, TMEM170A, TMEM33, TMEM59, TMEM69, TMEM86A, TMPRSS4, TMUB2, TNFSF14, TNPO3, TNRC6B, TOMM40, TOR1AIP2, TP53, TPM3, TRAPPC2, TRIM6, TRUB2, TSC22D2, TSC22D3, TSLIG1, TSPAN33, TTC22, TTC33, TTC39B, TTC39C, TXNL4B, UBTD2, UFL1, UGGT1, UGT8, UMPS, UNC13D, UQCRQ, USP12, USP48, UTP14C, UTP15, VAC14, VASH1, VBP1, VENTX, VMA21, VPS26C, WAC, WDFY2, WSB1, WSB2, WWTR1, XIAP, YWHAG, ZC3H12C, ZC3H8, ZCCHC24, ZDHHC24, ZMYM1, ZMYND11, ZNF100, ZNF101, ZNF141, ZNF207, ZNF212, ZNF264, ZNF329, ZNF43, ZNF490, ZNF500, ZNF502, ZNF527, ZNF546, ZNF555, ZNF556, ZNF583, ZNF585A, ZNF587, ZNF589, ZNF618, ZNF620, ZNF629, ZNF639, ZNF641, ZNF652, ZNF665, ZNF674, ZNF681, ZNF699, ZNF738, ZNF764, ZNF766, ZNF770, ZNF783, ZNF790, ZNF805, ZNF829, ZNF891, ZNF99, ZSCAN22, ZSCAN29
